Paper: PMC13813525
Gene lists read by software from the paper's tables and supplementary files (Rummagene). Names were converted to human gene symbols, whatever the organism studied; row order is not kept.

Column: 12876_2026_5296_MOESM1_ESM.xlsx-hub_gene-Unnamed_4
Genes (5): COMT, DRD2, GSTP1, HSP90AA1, HTR3A

Column: 12876_2026_5296_MOESM1_ESM.xlsx-hub_gene-Unnamed_12
Genes (5): CDK2, COMT, DRD2, GSTP1, HSP90AA1

Column: 12876_2026_5296_MOESM1_ESM.xlsx-common-liver-TTR
Genes (26): ADA, ADORA1, AHR, AKR1B1, BACE1, CA2, CASP7, CBR1, CDK2, CHRM1, COMT, DRD2, FLT1, GSTP1, HSP90AA1, HTR3A, MGLL, NQO2, P2RX4, PIM1, PPIA, PTGER4, ROS1, SLC6A2, SLC6A3, SLC9A1

Column: 12876_2026_5296_MOESM1_ESM.xlsx-common-immune-AHR
Genes (18): ADA, AKR1B1, CA2, CASP7, CDK2, CHRM1, CHRNA3, COMT, DRD2, FLT1, GSTP1, HSP90AA1, PPIA, PTGER4, SLC6A3, SLC9A1, THRB, TTR

Column: 12876_2026_5296_MOESM1_ESM.xlsx-Mala-liver-GPT; 12876_2026_5296_MOESM1_ESM.xlsx-Mala-immune-GPT
Genes (17): AFP, ALB, CD4, CP, CRP, CYP1A2, CYP2C9, CYP2D6, CYP2E1, CYP3A4, DNAL1, F2, FTCD, GPT2, NAT2, SEPSECS, TNF

Column: 12876_2026_5296_MOESM1_ESM.xlsx-Mala-immune-PVR
Genes (35): AKT1, ALB, BCL2, BCL6, CBS, CD19, CD4, CD5, CD8A, CDC42, CRP, CSF2, CTLA4, CXCL8, FOXP3, IFNB1, IFNG, IL10, IL13, IL17A, IL1A, IL1B, IL2, IL4, IL5, IL6, INS, LOC102723407, MYC, PIK3CD, STAT3, TGFB1, TNF, TNFRSF8, TP53

Column: 12876_2026_5296_MOESM1_ESM.xlsx-OMIM-liver-HLA-B
Genes (154): ABCB7, ACKR3, ACOT7, ACOX2, ADIPOQ, ADORA2A, AKT1, ALDH1A1, ALDH2, ALG8, ALPL, ASAP3, ATP8B1, BAAT, BID, C3, CCL16, CEBPB, CENPE, CHD1L, CLEC4G, CLEC4M, COX6A1, COX7A2, CPT1A, CXCR3, CXCR4, CYGB, CYP4F2, DLC1, DNAJB11, DNAJB4, EGFR, EPO, FABP1, FARSB, FGFR1, FHIP2B, FLT1, FMO1, FMO4, FOCAD, FOXA2, GATA4, GCK, GFER, GJB1, GLDN, GPT, GRK2, GSTA2, GSTM1, GYS2, HAMP, HAVCR1, HMOX1, HNF1B, HNF4A, HSD17B13, ID1, IDH1, IDH2, IGFBP1, IL27RA, IQGAP3, KCTD9, KDR, KEAP1, KLRK1, LARS1, LEAP2, LGALS3, LHX2, LRP5, MARS1, MAT1A, MAVS, MTOR, NAP1L5, NFE2L2, NGFR, NINJ1, NINJ2, NLRP3, NOS3, NR1H3, NR1H4, NR5A2, OIT3, PFKL, PHKA2, PHKG2, PHLDA2, PIANP, PKD1, PKD2, PKLR, PKM, POLG, PPP1R3B, PRKCSH, PRKN, PTEN, PTGS2, PTP4A1, PTP4A2, PYGL, RASAL3, RDX, RINT1, RNF220, RNF41, SAMD5, SARM1, SCYL1, SEC63, SEMA7A, SEPSECS, SERPINA1, SFTPA2, SHH, SLC25A6, SLC2A2, SLCO1B1, SMPD1, SNX21, SOCS1, SOCS3, SPTBN1, SPTLC1, ST6GAL1, STARD13, STARD8, STAT2, STAT3, SULT1E1, TERT, TGFB1, TJP2, TLR4, TLR9, TM4SF4, TMBIM6, TMEM123, TMEM59, TNF, TREM1, USP25, VEGFA, YAP1, YIPF6, ZNF367, ZNRF1, ZSWIM3

Column: 12876_2026_5296_MOESM1_ESM.xlsx-OMIM-immune-DVL1
Genes (196): A3GALT2, ACOT11, ACOT7, ADPRS, AGMAT, AK2, AKR1A1, AKR7A2, AKR7A3, ALPL, ARHGEF10L, ARHGEF19, ARID1A, ARTN, ASAP3, ATAD3A, ATAD3B, ATP5IF1, ATPAF1, AZIN2, BMP8A, BMP8B, C1QA, CA6, CASZ1, CCNL2, CDA, CELA2A, CEP104, CFAP57, CFAP74, CIROZ, CITED4, CLIC4, CLSTN1, CMPK1, CNR2, CPT2, CTNNBIP1, CTPS1, CTRC, CYP4A11, CYP4A22, CYP4B1, CYP4X1, DDOST, DHCR24, DHDDS, DHRS3, DIO1, ECE1, ECHDC2, EDN2, EFHD2, EIF2B3, ELOVL1, EMC1, EPB41, EPHA2, EPHB2, ERI3, ERMAP, ERRFI1, FAAH, FABP3, FBXO42, FBXO44, FBXO6, FHL3, FUCA1, GALE, GJA4, GLIS1, GMEB1, GNB1, H6PD, HDAC1, HMGB4, HMGCL, HPCAL4, ID3, IFNLR1, KHDRBS1, KIF1B, KIF2C, KNCN, LDLRAP1, LRRC41, LRRC47, MACF1, MACO1, MAN1C1, MASP2, MAST2, MECR, MFAP2, MFN2, MFSD2A, MIB2, MMACHC, MTF1, MTHFR, MTOR, MUTYH, MXRA8, MYCL, NADK, NMNAT1, NOL9, NPHP4, NR0B2, OSBPL9, P3H1, PADI1, PADI2, PADI6, PAFAH2, PAQR7, PARK7, PARS2, PCSK9, PDIK1L, PDPN, PER3, PEX10, PGD, PIGV, PIK3R3, PINK1, PLA2G2A, PLA2G2F, PLEKHG5, PPT1, PRDM2, PRDX1, PRKCZ, PTAFR, PTP4A2, PTPRF, RAD54L, RCAN3, RHCE, RHD, RNF220, RPS6KA1, RRAGC, RSPO1, S100PBP, SCMH1, SCP2, SDC3, SDHB, SELENON, SERINC2, SESN2, SF3A3, SKI, SLC25A33, SLC2A7, SLC30A2, SLC45A1, SLC5A9, SLC66A1, SLC6A9, SPEN, SRSF10, STIL, STMN1, SZT2, TAL1, TESK2, TMEM59, TNFRSF14, TNFRSF1B, TNFRSF9, TOE1, TPRG1L, TRAPPC3, TRIM62, TRIM63, TRNAU1AP, TXLNA, TXNDC12, UQCRH, UROD, USP24, WRAP73, YARS1, YRDC, ZC3H12A, ZCCHC17, ZFP69, ZMYM4, ZMYM6, ZNF683, ZSWIM5
